Paper: PMC4105232
Source: Rummagene, which extracts columns of genes from supplementary tables. Genes are given as human symbols even where the study used another organism, and not in the table's order.

Column: 1757-2215-7-73.pdf-2-Gene
Genes (8): ADAM22, GBGT1, GSTZ1, NDUFS1, RASSF2, RUNX3, SPOCK2, TRIM36
